Paper: PMC4793309
Gene lists read by software from the paper's tables and supplementary files (Rummagene). Names were converted to human gene symbols, whatever the organism studied; row order is not kept.

Column: peerj-04-1791-s001.docx-0-GENE_SYMBOL; peerj-04-1791-s001.docx-1-OFFICIAL_GENE_SYMBOL
Caption: structure database using the program CMASA. Totally, 79 proteins with putative BSiteAs were identified (**Table S1**)  Detailed information for all 79 proteins which have similar binding sites of aspirin (BSAs)Of these proteins, 23 proteins were identified as putative targets of aspirin after molecular docking and binding free energy calculation  Click here for additional data file
Genes (75): SLIT2, PTGS2, PIK3CA, PLA2G3, GAA, FCAR, TAAR9, LTB4R, SKP1, HSPA4L, DPH6, RAC1, AIDA, PLA2G2A, TNFAIP6, PLA2G1B, RNF128, GRIA2, CBR3, SERPING1, CCNA2, BHMT2, PTPN23, URAD, EPHB1, FBP1, MAPK8, RNF125, ADAM17, NFATC2, MICAL2, MMP12, MOCS3, HEPH, PLA2G2F, ABCB11, PLXNA2, CD4, FGG, LEP, LDLR, TFRC, MAPK12, TRIM7, PTGS1, ITGAL, EGFLAM, NQO2, HDAC6, PLA2G10, HLA-A, CDKL2, GGA2, NME8, CHIT1, NCEH1, TNFSF14, TAS2R5, TRPV4, CTSF, CUL4B, HS3ST2, TMPRSS13, PLA2G5, TKT, LPO, PSPH, CLK2, TRIM29, PLA2G2D, CPA2, EXOSC3, IGDCC4, ARHGAP5, PIK3C2A

Column: peerj-04-1791-s002.docx-0-Gene_name
Caption: in the Fig. S24. The coordinates of 23 putative binding pockets are shown in **Table S2**  The coordinates of 23 putative binding pockets  Click here for additional data file
Genes (22): PLA2G1B, PLA2G5, PLA2G2A, PLA2G3, PTGS2, EXOSC3, CHIT1, TNFSF14, CUL4B, RAC1, MAPK12, PTGS1, FBP1, ITGAL, PLA2G10, MOCS3, TNFAIP6, AIDA, PLA2G2D, HLA-A, MMP12, EGFLAM
